Paper: PMC4911236
Gene lists read by software from the paper's tables and supplementary files (Rummagene). Names were converted to human gene symbols, whatever the organism studied; row order is not kept.

Column: v1.xml-Table_3-Gene_Locus
Genes (18): CYP19A1 XRCC1 TGFB1 CYP17A1 MGMT ALDH2 ERCC6 GSTT1 VDR MTHFR CRP LSP1 ESR1 NAT2 CASP8 ADH1B CYP1A1 TOX3
